Paper: PMC2902144
Source: Rummagene, which extracts columns of genes from supplementary tables. Genes are given as human symbols even where the study used another organism, and not in the table's order.

Column: jrgs-06-379.nxml--Target
Caption: ABL1GDS989 - 39730_atGDS989 - 1635_atGDS940 - 202123_s_atAPCBCL10BIDBTG3CCNG2GDS940 - 211559_s_atCDKN2CCUL1CUL2GDS940 - 203079_s_atCUL3CUL4ACUL5EI24FAF1FOXO3AHBP1ING1MAPK1GDS940 - 212271_atMPHOSPH1RAD1GDS940 - 204461_x_atGDS940 - 204460_s_atGDS940 - 210216_x_atRASSF1RB1GDS940 - 203132_atGDS940 - 211540_s_atRBBP8SMAD3STK3STK4TP53GDS989 - 1974_s_atGDS940 - 201746_s_atZAK
Genes (16): ABL1, AIFM2, APBB2, APC, BAD, BID, BOK, CASP10, CASP3, CASP6, CDKN2A, CDKN2C, CUL1, GAS7, RAD1, TP53

Column: jrgs-06-379.nxml--Gene
Genes (28): ABL1, APC, BCL10, BID, BTG3, CCNG2, CDKN2C, CUL1, CUL2, CUL3, CUL4A, CUL5, EI24, FAF1, FOXO3, HBP1, ING1, KIF20B, MAP3K20, MAPK1, RAD1, RASSF1, RB1, RBBP8, SMAD3, STK3, STK4, TP53

Column: jrgs-06-379.nxml--v-miRNA
Genes (29): APC, BTG3, CDKN2B, CDKN2C, CUL1, CUL2, CUL3, CUL5, EI24, FAF1, FOXO4, FYRD1, HBP1, ING1, KIF20B, LATS2, MAP3K20, MAPK1, PDCD4, RAD1, RASSF1, RB1, RBBP8, RBL1, SMAD3, STK3, STK4, TNFRSF10A, TP53
